Paper: PMC11908180 (part 4 of 4)
Gene lists read by software from the paper's tables and supplementary files (Rummagene). Names were converted to human gene symbols, whatever the organism studied; row order is not kept.

Column: media-4.xlsx-other_conditions-bipolar_disorder
Genes (926): A1BG, A2M, ABCA8, ABCB1, ABCG2, ACADS, ACBD5, ACE, ACKR1, ACO1, ACOT9, ACTG1, ACTL10, ACVR1, ACVR1B, ADAMTS2, ADAP2, ADGRG2, ADGRG6, ADM5, ADPRHL1, AGPAT2, AJUBA, AKAP12, AKR7A2, AKT1, AKT1S1, ALKBH2, ALOX12B, ALOX15B, ALOXE3, ALPL, ALS2CL, AMACR, AMFR, AMH, AMT, ANGPTL2, ANGPTL4, ANKDD1A, ANKMY2, ANKRD16, ANKRD44, ANKRD65, ANLN, ANXA7, AP1G2, AP1M1, APLF, APOL3, ARAP2, ARAP3, ARF1, ARHGAP20, ARHGAP39, ARHGAP8, ARHGEF10, ARID5A, ARL2, ARL4D, ARRDC3, ASAH2, ASAP3, ASB6, ASGR1, ASMTL, ASPG, ASPN, ATAD2, ATAD3A, ATG4C, ATM, ATOH7, ATP6V1F, ATP6V1G2, ATP6V1H, ATPSCKMT, ATXN7L3B, AVPI1, AZGP1, B3GNT8, BAG4, BAG6, BAIAP3, BBC3, BCL7A, BEX2, BIN2, BLCAP, BLNK, BLVRA, BLVRB, BMERB1, BRF2, BROX, BTG1, BTG3, C14orf132, C15orf40, C19orf25, C1QTNF7, C1orf94, C20orf203, CA2, CACNA1H, CACNA2D3, CACNG1, CACTIN, CALML4, CALY, CAMKV, CAPN5, CARD19, CARD8, CARTPT, CASP10, CASP12, CATSPERZ, CCDC125, CCDC127, CCDC160, CCDC28A, CCDC74A, CCL3, CCL4, CCL5, CCNB1IP1, CCND1, CCNF, CCNO, CD244, CD33, CD34, CD84, CDC42EP3, CDH1, CDH18, CDH3, CDK20, CDKN1A, CDYL, CEBPD, CELSR1, CEP104, CEP57, CERKL, CES4A, CETP, CHAF1B, CHCHD6, CHI3L1, CHPF, CHRDL1, CHST1, CHTF18, CIART, CILP2, CISH, CLDN1, CLEC14A, CLGN, CLUH, CMSS1, CMTR2, CNBP, CNST, CNTN6, CNTNAP2, COBLL1, COG5, COL6A6, COL8A2, COQ7, CPED1, CPO, CREB1, CRISPLD1, CROCC, CRY2, CRYL1, CSKMT, CSN1S1, CSRNP1, CSRNP3, CWF19L1, CX3CR1, CXCL12, CYB561, CYB561D1, CYB5D2, CYP26B1, CYP46A1, CYSLTR1, CYYR1, DACH2, DAGLB, DAPK1, DAPK3, DAW1, DBN1, DCAF4, DCAKD, DCBLD1, DCDC2, DCP2, DCUN1D2, DDAH2, DDB1, DDIAS, DDIT4, DDX25, DENND11, DEPDC7, DGAT2, DGKG, DGKQ, DGUOK, DHRS4, DHRS4L2, DHRS7, DHX33, DHX35, DHX58, DKK3, DNAH2, DNAJC15, DNAJC21, DNAJC28, DOCK10, DPEP2, DPH1, DPH3, DPP7, DTX4, DUSP26, DUSP9, DYM, DYNLT2, DZIP1, EARS2, EBF1, EEF1D, EEF2K, EI24, EID2B, EIF3L, EIF4G2, ELK1, ELL, ELOB, EMCN, ENTPD6, EPHA8, EPN1, EPS15, ERGIC3, ERVMER34-1, ESAM, ETV4, EXO5, EXOC3L4, F8A1, F8A2, F8A3, FAABTP, FAHD2A, FAHD2B, FAM110A, FAM111A, FAM194C, FAM20C, FAM234B, FASTKD5, FBXL8, FBXO21, FBXO39, FBXO6, FBXO9, FCGR3B, FCHSD1, FCRLB, FCSK, FERMT1, FHIP1A, FKBP14, FKBP5, FKBP8, FKRP, FLI1, FLYWCH1, FMNL1, FNTA, FOXC1, FOXO3, FOXRED1, FOXS1, FPGT, FRMPD3, FUT1, FYTTD1, G2E3, GADD45B, GADD45G, GAL3ST4, GALK1, GALNT16, GALNT7, GAN, GAPT, GAS2L3, GASK1A, GATA2, GBP4, GCAT, GCK, GET4, GGPS1, GGT7, GIMAP6, GIMAP7, GIMAP8, GINS2, GLB1L2, GLRA1, GLRX, GLTP, GOLGA6A, GOLT1A, GPBP1L1, GPNMB, GPR137C, GPR151, GPR17, GPR34, GPR6, GPR85, GRAMD1A, GRB14, GRIK2, GRIN1, GSTO2, GTF2I, GTF2IRD1, GTPBP1, GTPBP8, GZMA, H2AC25, H2AJ, H2BC15, H2BC3, HAPLN3, HAUS7, HAUS8, HDDC2, HECA, HEXA, HGS, HHEX, HILPDA, HIP1, HMCN1, HMGB2, HMGN2, HMGXB3, HPCAL1, HPGDS, HR, HSD11B1, HSD17B14, HSF2, HTR1D, HTR2B, HTR5A, HTR7, IBA57, ICAM5, IDNK, IGDCC4, IGFBP4, IGSF3, IGSF6, IGSF8, IKBKG, IL13RA2, IL17RC, IL7R, ING1, INO80B, INTS10, INTS11, IRF2BPL, ITGA2B, ITM2A, ITPKC, IVNS1ABP, JAGN1, JAK3, JKAMP, JPH1, JUN, KATNB1, KCNA5, KCNG2, KCNIP4, KCNJ16, KCNK1, KCNK2, KCTD2, KDF1, KDM1A, KIAA0319L, KIAA1549, KIF21B, KIRREL3, KLHL15, KLHL36, KLKB1, KLRC3, KLRC4, KLRK1, KMT5A, KMT5B, KPNA5, KRABD1, KRABD4, KREMEN2, KSR2, KYAT1, LANCL3, LDLRAD3, LEF1, LETMD1, LGALS3, LGMN, LGR6, LIMK2, LIN7A, LIN7B, LINGO2, LIPG, LIPH, LMBR1L, LMNB1, LMO2, LNP1, LONRF3, LOX, LPAR5, LPAR6, LPIN1, LPXN, LRAT, LRIG3, LRP11, LRP2BP, LRRC17, LRRC37A3, LRRC43, LRRC53, LRRC75A, LRRC8C, LRRN1, LRRN3, LSR, LUC7L2, LYL1, LYPD8, LZTS3, MACROD1, MACROH2A1, MAD1L1, MAFG, MAGED4B, MAGEE2, MAN1C1, MAP2K2, MAP2K3, MAP3K1, MAP3K6, MARK4, MARVELD2, MCFD2, MCM6, MDK, MECOM, MED21, MED9, MEF2C, METAP2, METTL22, METTL26, MGAT4A, MICA, MIEF2, MKNK1, MKRN2, MLF2, MMP2, MOSPD2, MPEG1, MPG, MPP3, MPZL2, MR1, MRC2, MRNIP, MRPL47, MSRB2, MT1A, MT1M, MT1X, MT2A, MTG2, MTMR11, MYCL, MYCT1, MYH7, MZT2A, N4BP2, N4BP2L1, NAA35, NANS, NARS2, NAXD, NCAPH2, NCK2, NCKIPSD, NCOA5, NEK10, NELFB, NETO2, NFE2L3, NIM1K, NIPSNAP1, NISCH, NKAIN1, NKG7, NKX6-1, NLRP1, NMD3, NMRAL1, NOTUM, NPHP4, NPRL2, NR1D1, NR1I2, NSA2, NTRK1, NUDT10, NUDT11, NXF1, OCLN, OGDHL, OLFML1, OPA3, OPRL1, OR8S1, OSBPL3, OTOGL, OTOS, OTUB1, OVGP1, OXCT2, OXNAD1, P2RY12, P2RY13, PAFAH1B3, PAFAH2, PALM2AKAP2, PANK4, PARM1, PAX8, PCDH12, PCDH17, PCDHGA2, PCDHGC4, PDE5A, PDK1, PDS5A, PELP1, PER1, PEX1, PEX14, PEX16, PEX19, PGAM2, PGM5, PGR, PHLDB3, PHYHD1, PIK3R5, PIM1, PISD, PIWIL2, PKD1L1, PKIA, PLA2G15, PLCG2, PLCH1, PLD1, PLD3, PLPPR1, PLSCR1, PLXNA3, PNCK, PNMA2, POLL, POLR1E, POMGNT2, PORCN, PPARG, PPAT, PPIL3, PPL, PPM1J, PPM1K, PPP1R3B, PRAF2, PRELID2, PRF1, PRKAB1, PRKAB2, PRKG1, PRMT9, PRR5L, PRX, PTK2B, PYGB, PZP, QPCT, RAB15, RAB20, RAB34, RAB3D, RABGEF1, RABGGTB, RABIF, RAC3, RADIL, RAE1, RASA3, RASD1, RASGRF2, RASL11A, RASSF3, RASSF5, RBM11, RBM4B, RBP4, RCBTB2, RCL1, RCN3, RCSD1, REEP6, RERE, RERGL, RESP18, REXO2, RFLNB, RGS14, RHBDL1, RHCG, RHOBTB1, RIOK1, RLF, RLIM, RNF125, RNF212, RNF41, ROBO3, RPL15, RPL18, RPL35, RPL4, RPL5, RPL8, RPLP0, RPP38, RPS6KA2, RPS8, RPSA, RRM1, RUMY1, RUSF1, RWDD4, S100A6, SACK1G, SAMD15, SAMD5, SAMD8, SAMD9, SCAND3, SCIMP, SDC4, SDCBP2, SDHA, SDHAF1, SELENOM, SELENOP, SELPLG, SEMA3F, SEMA3G, SERPINA3, SERPINB2, SERPING1, SERTAD4, SESN1, SFN, SFRP4, SGSH, SGTA, SH2D5, SH2D6, SH3BP1, SHMT1, SIGIRR, SIN3B, SLC11A1, SLC12A2, SLC22A17, SLC25A26, SLC25A6, SLC26A11, SLC27A3, SLC2A4, SLC2A4RG, SLC30A5, SLC35D1, SLC39A4, SLC41A3, SLC45A2, SLC7A3, SLC8A3, SLC9A5, SLFN12, SLTM, SMARCD1, SMG6, SMYD2, SNAP47, SNCB, SNRPB, SOCS3, SORD, SOX17, SPN, SPRN, SPRY4, SPTLC1, SRGAP2, SRSF10, SRSF6, ST14, ST3GAL6, ST6GAL2, STAT4, STIMATE, STKLD1, STN1, STX5, STX7, STXBP3, SUCNR1, SUSD3, SYMPK, SYNE3, SYPL1, SYT15, TAB1, TAF1D, TAGAP, TAGLN3, TBCEL, TBL1XR1, TBX18, TCEA2, TCEA3, TDRD9, TEAD3, TEF, TELO2, TENM2, TFAP2E, TFDP1, TFRC, TGFBR2, THAP1, THAP10, THAP8, TICAM1, TIMM17B, TIMM8A, TIMP1, TIPARP, TIPE2, TLR6, TM4SF18, TMC5, TMEFF2, TMEM106A, TMEM121B, TMEM123, TMEM130, TMEM167A, TMEM167B, TMEM169, TMEM179, TMEM200A, TMEM229A, TMEM243, TMEM273, TMEM45B, TMEM50A, TMEM59L, TMEM68, TMEM9, TMOD1, TMSB10, TNFRSF10B, TNFRSF12A, TNFRSF1A, TNFSF10, TNFSF9, TNIP2, TNPO2, TNXB, TOM1, TOX, TP53I13, TPSB2, TPST1, TRAF3IP3, TRAP1, TRIB2, TRIM27, TRIM59, TRIM7, TRIP10, TRIQK, TRPC3, TSHR, TSPYL1, TTC22, TTC28, TTC32, TUBA3D, TUFT1, TULP2, UBA7, UBL4A, UBTD1, UBXN11, UGT8, UNC45A, UPF1, URGCP, USP11, USP16, USP20, USP35, USP39, USP6NL, UTRN, VANGL1, VASH1, VASH2, VASN, VEZF1, VIT, VNN2, VPS33B, VPS37A, WASHC5, WBP2NL, WDFY4, WDR25, WDR91, WFS1, WIPF3, WNT2B, WNT3, WNT6, WNT9B, XAB2, XAF1, XK, YIPF4, YPEL5, ZBTB11, ZC3H11A, ZCCHC12, ZCCHC18, ZDHHC18, ZER1, ZFP3, ZFR2, ZFYVE28, ZIC3, ZMPSTE24, ZMYND8, ZNF124, ZNF14, ZNF181, ZNF189, ZNF215, ZNF274, ZNF304, ZNF317, ZNF331, ZNF37A, ZNF385C, ZNF397, ZNF442, ZNF492, ZNF546, ZNF550, ZNF552, ZNF687, ZNF697, ZNF74, ZNF821, ZNF831, ZNRF1, ZRANB3, ZSCAN12, ZSCAN29

Column: media-4.xlsx-other_conditions-psoriasis
Genes (18): CNTN5, COL22A1, DYTN, HLA-C, IL12B, IL13, IL1RN, IL23A, IL23R, MAML2, PRKRIP1, RGS6, SESN1, SMARCA4, STK32A, TNFAIP3, TNIP1, TSC1

Column: media-4.xlsx-other_conditions-dementia
Genes (19): ANKRD18B, ATN1, C22orf15, C9orf72, CBY3, CERS1, CHCHD10, CTSB, DIPK1C, IFT74, ITM2B, MAPT, MOBP, NUB1, PARK7, RETREG1, SNCB, TOMM5, TRPM7

Column: media-4.xlsx-other_conditions-adhd
Genes (211): ABCD3, ABL1, ACBD6, ACTL8, ACTRT1, ADAMTS9, ADGRF5, AGO2, AHR, AK4, AKAP3, ALG9, ALX1, ANKRD11, ANO8, ARHGEF10, ATP2B2, B3GLCT, BCKDK, BMP5, BMPR1B, BPNT2, BTN1A1, C5orf58, C9orf152, CA9, CARMIL2, CCDC71, CCDC88A, CCDC9, CCL25, CDK5, CFAP61, CIAO1, CNKSR3, CPSF6, CRABP2, CSNK2A2, CTAGE1, CTTNBP2, CXCL16, DAZL, DCAF12L1, DEFA5, DELE1, DENND5A, DHDDS, DNASE2, EDRF1, EIF5, ELAVL3, EML3, ENTREP3, FAM47A, FAXC, FBXL3, FEZ1, FHDC1, FNDC3B, FUBP3, FZD7, GAS2L2, GHSR, GLRA3, GLS2, GLUL, GMPR, GNB1, GPBP1L1, GPHN, GPN1, GPR158, GRM3, GRM5, GTSE1, H2BC5, HCN3, HEATR6, HIGD1C, HNF1B, HNRNPU, HRH1, HSPA12A, INSL6, IPCEF1, IPO5, KALRN, KCMF1, KCNA2, KCNB1, KCND3, KCNMB3, KDR, KIAA1549, KIF3A, KLC1, KTN1, LARGE2, LGI2, LIMK2, LIPE, LRIT3, LRRN1, LRRTM3, LSM14A, LTBR, MAP1A, MAP3K10, MATN4, METTL24, MIA2, MIA3, MMP16, MOCS1, MRM1, MSN, MTFR1, MXRA5, NEURL4, NISCH, NLGN2, NMBR, NMT2, NOTCH4, NPHP1, NSUN7, NUP205, OR10A3, OR1C1, OR2Z1, OR5M1, PAX5, PDZRN4, PHTF2, PICK1, PIH1D1, PIK3CD, PLCG1, PLVAP, PLXNA4, PNLIPRP1, PNMA8A, POFUT2, POLE, PRKCI, PYROXD2, R3HCC1L, RANBP2, RCN1, REEP2, RETREG2, RFK, RGL1, RHOA, RNF220, ROR1, RP9, RPL38, RSPH3, RUSC1, SCN11A, SDR39U1, SLC2A14, SLC30A7, SLC37A2, SLC6A8, SLIT3, SMAD2, SMCO3, SMG7, SMOX, SNW1, SP4, SPCS2, SPTBN1, SRP9, STK25, TGFB1I1, TGIF2LX, TIGIT, TMEM106C, TMEM248, TMEM53, TMX2, TNRC6C, TOR1AIP1, TSSK6, TTI2, TTN, TUBGCP3, UBE2Q1, UBN2, USP39, VAMP7, VPS35, WDR33, WHRN, WNT9B, XPR1, ZBBX, ZBED8L, ZFYVE27, ZKSCAN3, ZMYM2, ZMYND11, ZMYND12, ZNF3, ZNF407, ZNF425, ZNF445, ZNF606
